Source: Rummagene, which extracts columns of genes from supplementary tables. Genes are given as human symbols even where the study used another organism, and not in the table's order.

Genes (1994): AACS, AAGAB, AAMP, AARS1, AASDHPPT, ABAT, ABCE1, ABCF1, ABCF2, ABCF3, ABHD10, ABHD11, ACAA2, ACACA, ACAD9, ACADSB, ACADVL, ACAT1, ACAT2, ACBD3, ACIN1, ACLY, ACO1, ACO2, ACOT7, ACOT9, ACP1, ACSF2, ACSS3, ACTA2, ACTBL2, ACTL6A, ACTN1, ACTN4, ACTR1A, ACTR1B, ACTR2, ACTR3, ADAR, ADH5, ADH7, ADI1, ADISSP, ADK, ADPRS, ADRM1, ADSL, ADSS1, ADSS2, AGR2, AGR3, AHCY, AHCYL1, AHNAK, AHSA1, AIFM1, AIMP1, AIMP2, AIP, AK1, AK3, AKAP1, AKAP8, AKAP8L, AKR1A1, AKR1B1, AKR1C2, AKR1C3, AKR7A2, AKT1, AKT2, ALAD, ALB, ALDH16A1, ALDH18A1, ALDH2, ALDH4A1, ALDH5A1, ALDH6A1, ALDH7A1, ALDH9A1, ALDOA, ALDOB, ALDOC, ALPL, ALYREF, AMPD2, ANK3, ANKFY1, ANKRD13D, ANKRD28, ANKRD50, ANP32A, ANP32B, ANP32E, ANXA11, ANXA2, ANXA3, ANXA4, ANXA5, ANXA6, ANXA7, ANXA9, AP1B1, AP1G1, AP1M1, AP1M2, AP1S1, AP2A1, AP2A2, AP2B1, AP2M1, AP2S1, AP3B1, AP3M1, AP3S1, APEH, APEX1, API5, APPBP2, APPL1, APRT, ARCN1, ARF4, ARF5, ARF6, ARFGAP1, ARFGAP2, ARHGAP1, ARHGAP35, ARHGDIA, ARHGEF1, ARHGEF16, ARID2, ARL1, ARL13B, ARL2, ARL3, ARPC1A, ARPC1B, ARPC2, ARPC4, ARR3, ARRB1, ARRDC1, ASAH1, ASF1A, ASF1B, ASH2L, ASL, ASMTL, ASNS, ASS1, ATG16L1, ATG3, ATG5, ATG7, ATIC, ATL3, ATP1A1, ATP1B1, ATP2A2, ATP5F1A, ATP5F1B, ATP5F1C, ATP6V0D1, ATP6V1A, ATP6V1B2, ATP6V1C1, ATP6V1E1, ATP6V1H, ATPAF1, ATXN2L, ATXN3, AVL9, AZGP1, B2M, BABAM2, BAG3, BAG4, BAG6, BAP1, BAX, BCAP31, BCKDHA, BCLAF1, BHMT, BIRC6, BLMH, BLVRA, BLVRB, BOLA2, BPNT1, BRCC3, BSG, BTD, BUB3, BUD31, BZW1, BZW2, C11orf68, C1QBP, C5orf22, C8orf82, CA2, CA3, CACYBP, CAD, CALCOCO2, CALR, CALU, CAND1, CANX, CAP1, CAP2, CAPG, CAPN1, CAPN2, CAPN7, CAPNS1, CAPZA1, CAPZA2, CAPZB, CARHSP1, CARM1, CARS1, CASP14, CASP6, CASTOR2, CAT, CBR1, CBS, CBX3, CCAR1, CCAR2, CCDC25, CCDC6, CCPG1, CCS, CCT2, CCT3, CCT4, CCT5, CCT6A, CCT7, CCT8, CD2AP, CDC37, CDC40, CDC42, CDC42BPB, CDC5L, CDH1, CDK1, CDK2, CDK4, CDK5, CDK5RAP3, CDKN1A, CERT1, CFAP20, CFB, CFL1, CGN, CHD4, CHERP, CHID1, CHLSN, CHORDC1, CIAO1, CIAPIN1, CIRBP, CKAP5, CLIC1, CLIC3, CLIC4, CLNS1A, CLP1, CLSTN1, CLTA, CLTC, CLUH, CMBL, CMPK1, CMTR1, CNDP2, CNOT1, CNOT12, CNOT6, CNOT8, CNP, CNPY2, COASY, COG5, COG6, COLGALT1, COMMD2, COPA, COPB1, COPB2, COPE, COPG1, COPG2, COPS2, COPS3, COPS4, COPS5, COPS6, COPZ1, CORO1B, CORO1C, CORO7, COTL1, CP, CPNE1, CPNE3, CPNE8, CPS1, CPSF1, CPSF7, CPT1A, CRABP1, CRABP2, CRIP2, CRYL1, CRYZ, CS, CSDE1, CSE1L, CSK, CSNK1A1, CSNK2A2, CSNK2B, CSRP1, CSTB, CSTF1, CSTF3, CTBP1, CTBP2, CTCF, CTNNA1, CTNNB1, CTNND1, CTPS1, CTPS2, CTSC, CTSD, CTSZ, CTTN, CUL1, CUL2, CUL3, CUL4B, CWF19L1, CXorf38, CYB5R1, CYB5R3, CYC1, CYCS, CYFIP1, CYFIP2, CYLD, CYRIB, DAP3, DARS1, DARS2, DAZAP1, DBN1, DBNL, DBR1, DCAF1, DCAF11, DCAF5, DCAF7, DCD, DCK, DCLK1, DCPH1, DCPS, DCTD, DCTN1, DCTN2, DCTN3, DCTN4, DCTPP1, DCXR, DDAH2, DDB1, DDB2, DDI2, DDOST, DDT, DDX1, DDX17, DDX19B, DDX20, DDX23, DDX39A, DDX39B, DDX3X, DDX42, DDX5, DDX6, DECR1, DEPTOR, DHCR24, DHFR, DHPS, DHRS4, DHTKD1, DHX15, DHX36, DHX40, DHX9, DIAPH1, DLAT, DLD, DLST, DNAAF5, DNAJA1, DNAJA2, DNAJA3, DNAJB1, DNAJB11, DNAJB6, DNAJC10, DNAJC2, DNAJC7, DNASE1, DNM1L, DNM2, DNM3, DNMT1, DNPEP, DNPH1, DPCD, DPM1, DPP3, DPP7, DPP9, DPYSL2, DRG1, DRG2, DSC1, DSG1, DSP, DSTN, DTD1, DTWD1, DTYMK, DYNC1H1, DYNC1I2, DYNC1LI1, DYNC1LI2, DYNLL1, ECH1, ECHS1, ECI1, ECPAS, EDC3, EDC4, EEA1, EEF1A2, EEF1B2, EEF1D, EEF1G, EEF2, EEF2K, EEIG1, EEIG2, EFL1, EFTUD2, EHD1, EHD4, EIF2A, EIF2AK2, EIF2B1, EIF2B3, EIF2B5, EIF2S1, EIF2S2, EIF2S3, EIF3A, EIF3B, EIF3D, EIF3E, EIF3F, EIF3G, EIF3H, EIF3I, EIF3L, EIF3M, EIF4A1, EIF4A2, EIF4A3, EIF4E, EIF4G1, EIF4G2, EIF4H, EIF5, EIF5A, EIF6, EIPR1, ELAC2, ELAPOR1, ELAVL1, ELOB, ELOC, ELP1, ELP2, ELP3, EML2, EML4, EML6, ENO1, ENOPH1, ENPP1, EPB41L2, EPHX1, EPM2AIP1, EPPK1, EPRS1, EPS8L2, ERAP1, ERGIC1, ERH, ERI3, ERO1A, ERP29, ERP44, ESD, ESRP2, ESYT1, ESYT2, ETF1, ETFA, ETFB, EVPL, EWSR1, EXOC3, EXOC8, EXOSC10, EXOSC4, EXOSC7, EZR, FABP5, FADD, FAF1, FAF2, FAHD1, FAM120A, FAM124B, FAM91A1, FARS2, FARSA, FARSB, FASN, FASTKD4, FAU, FBP1, FBP2, FBXO21, FBXO22, FCSK, FDPS, FDXR, FEN1, FERMT2, FH, FKBP15, FKBP1A, FKBP3, FKBP4, FKBP5, FLG, FLG2, FLII, FLNA, FLNB, FLNC, FN3KRP, FRK, FSCN1, FTH1, FTL, FTO, FUBP1, FUBP3, FUCA1, FUT8, FXR1, G3BP1, G6PD, GAA, GABARAPL2, GABPA, GALE, GALK1, GALK2, GALNT2, GALNT7, GAN, GANAB, GAPDH, GAPVD1, GARS1, GART, GBA1, GBE1, GCA, GCLC, GCN1, GDI1, GDI2, GEMIN5, GET3, GET4, GFM1, GFPT1, GFUS, GGCT, GIPC1, GLA, GLB1, GLO1, GLOD4, GLRX3, GLS, GLUD1, GLUL, GMDS, GMFB, GMPPA, GMPPB, GMPR2, GMPS, GNA13, GNA14, GNAI2, GNAI3, GNAO1, GNAS, GNB2, GNL1, GNS, GOLGB1, GOLPH3, GOPC, GOT1, GOT2, GPD1L, GPD2, GPI, GPKOW, GPS1, GRB2, GREB1, GRHPR, GRK2, GRSF1, GRWD1, GSK3A, GSK3B, GSN, GSPT1, GSR, GSS, GSTM3, GSTO1, GSTP1, GTF2I, GTF3C3, GTF3C5, GTPBP4, GUSB, GYS1, H3-7, H4C1, HACD3, HADH, HADHA, HADHB, HAGH, HAPLN1, HARS1, HAS1, HAT1, HBA1, HBB, HBS1L, HCFC1, HDAC1, HDAC2, HDDC2, HDGF, HDHD3, HDHD5, HDLBP, HEATR6, HECTD1, HECW2, HERC4, HEXA, HEXB, HGS, HIF1AN, HIKESHI, HINT1, HK1, HK2, HLA-C, HMBS, HMCES, HMGB1, HMGB2, HMGCS1, HNRNPA0, HNRNPA1, HNRNPA2B1, HNRNPA3, HNRNPAB, HNRNPC, HNRNPD, HNRNPDL, HNRNPF, HNRNPH1, HNRNPH2, HNRNPH3, HNRNPK, HNRNPL, HNRNPLL, HNRNPM, HNRNPR, HNRNPU, HNRNPUL1, HNRNPUL2, HOOK1, HOOK2, HP, HPRT1, HPX, HRNR, HSD17B10, HSD17B4, HSDL2, HSF1, HSP90AA1, HSP90AB1, HSP90B1, HSPA14, HSPA4, HSPA5, HSPA8, HSPA9, HSPB1, HSPBP1, HSPD1, HSPE1, HSPH1, HTATSF1, HUWE1, HYOU1, IARS1, IARS2, IDE, IDH1, IDH2, IDH3A, IDH3B, IDI1, IFT25, ILF2, ILF3, ILKAP, IMPA1, IMPDH2, INF2, INPP4B, INPP5B, INPPL1, IPO11, IPO4, IPO5, IPO7, IPO9, IQGAP1, IRF2BP1, IRF2BP2, IRF2BPL, IRF3, IRGQ, ISG15, ISOC1, IST1, ISYNA1, ITGB4, ITIH4, ITPA, ITPK1, IVD, JOSD2, JUP, KARS1, KATNAL2, KCNH8, KDELR2, KDM1A, KDM3B, KEAP1, KHDRBS1, KHSRP, KIF1B, KIF21A, KIF5B, KLC1, KLC2, KLC4, KPNA1, KPNA2, KPNA3, KPNA4, KPNB1, KRT1, KRT10, KRT14, KRT16, KRT17, KRT18, KRT19, KRT2, KRT4, KRT5, KRT6A, KRT6B, KRT78, KRT8, KRT9, KYNU, LAMP2, LANCL1, LANCL2, LAP3, LARP1, LARP7, LARS1, LARS2, LASP1, LCMT1, LCP1, LDHA, LDHB, LGALS1, LGALS3, LGALS3BP, LGALS7, LGALS8, LLGL1, LLGL2, LMAN1, LMAN2, LMNA, LMNB1, LONP1, LPCAT1, LPP, LRBA, LRPAP1, LRPPRC, LRRC40, LRRC47, LRRC58, LRRC59, LRSAM1, LSM12, LSM14B, LSM8, LSS, LTA4H, LTF, LXN, LYPLA1, LYPLAL1, M6PR, MACF1, MACROD1, MAD2L1, MAGED1, MAGED2, MAN2C1, MANF, MAP1S, MAP2K1, MAP2K2, MAP3K4, MAP4, MAPK1, MAPK14, MAPK3, MAPRE1, MAPT, MARS1, MAT2A, MAT2B, MATR3, MBNL1, MBOAT7, MBP, MCCC1, MCCC2, MCM2, MCM3, MCM4, MCM5, MCM6, MCM7, MCMBP, MDH1, MDH2, ME1, MEAK7, MECR, MEMO1, MEPCE, MESD, METAP1, METAP2, METTL13, METTL2B, METTL3, MGME1, MGMT, MIPEP, MLPH, MLST8, MMAB, MMS19, MMUT, MOCS3, MOGS, MOV10, MPI, MPST, MRE11, MRI1, MRPL13, MRPL15, MRPL19, MRPL2, MRPL3, MRPL39, MRPL4, MRPL47, MRPS11, MRPS17, MRPS18B, MRPS22, MRPS34, MRPS5, MRPS7, MSH2, MSI2, MSRA, MSTO1, MT-CO2, MTHFD1, MTPN, MTREX, MTURN, MVD, MVK, MVP, MYDGF, MYEF2, MYG1, MYH10, MYH14, MYH9, MYL6, MYO1B, MYO1C, MYO1E, MYO6, MYOF, NAA10, NAA15, NAA25, NAA50, NAB2, NACA, NADSYN1, NAE1, NAGK, NAGLU, NAMPT, NANS, NAP1L1, NAP1L4, NAPA, NARS1, NARS2, NASP, NAT1, NAXE, NCAPH, NCBP1, NCBP2, NCKAP1, NDRG1, NDUFS1, NECAP2, NEDD4, NEDD8, NELFB, NEU1, NFATC4, NFKB1, NFS1, NHERF1, NHLRC2, NIBAN2, NIF3L1, NIPSNAP1, NIPSNAP3A, NIT1, NIT2, NLE1, NLN, NMD3, NME1, NME2, NMT1, NOL3, NONO, NOS1AP, NOSIP, NPEPL1, NPEPPS, NPLOC4, NPM1, NPM3, NQO1, NR2C2AP, NRAS, NRBP1, NRDC, NSDHL, NSF, NSUN2, NT5C2, NT5DC1, NT5DC2, NT5DC3, NTMT1, NUBP2, NUBPL, NUCLEOLIN, NUDC, NUDCD1, NUDCD2, NUDT1, NUDT14, NUDT16L1, NUDT2, NUDT21, NUDT4, NUDT5, NUMA1, NUP214, NUP37, NUP43, NUP62, NUP85, NUP93, NUTF2, OAS3, OAT, OCRL, ODR4, OGA, OGDH, OGFOD1, OGFR, OGT, OLA1, OLFML3, OPA1, OSBP, OSBPL2, OSBPL9, OSGEP, OSTF1, OTC, OTUB1, OTUB2, OTUD1, OTUD4, OTUD6B, OTUD7B, OXCT1, OXSR1, P4HA1, P4HA2, P4HB, P4HTM, PA2G4, PAAF1, PABPC1, PABPC4, PACS1, PACSIN2, PAF1, PAFAH1B1, PAFAH1B2, PAFAH1B3, PAICS, PAIP1, PAK2, PANK4, PAPOLA, PAPSS1, PAPSS2, PARD3, PARD6B, PARK7, PARN, PBK, PC, PCBD1, PCBP1, PCBP2, PCCA, PCK2, PCMT1, PCNA, PCNP, PCYT2, PDCD6, PDCD6IP, PDCL3, PDE12, PDHA1, PDHB, PDIA3, PDIA4, PDIA6, PDLIM5, PDPR, PDXDC1, PDXK, PEBP1, PEF1, PFAS, PFDN2, PFKL, PFKM, PFKP, PFN1, PFN2, PGAM1, PGD, PGK1, PGM1, PGM2, PGM2L1, PGM3, PHB1, PHB2, PHF5A, PHGDH, PHKG2, PHLDA1, PHPT1, PHYKPL, PICALM, PIK3CB, PIK3R1, PIN1, PIP4K2B, PIP4K2C, PITPNB, PITRM1, PKM, PLAA, PLBD2, PLCG1, PLCG2, PLD3, PLD4, PLEC, PLEKHF2, PLOD1, PLOD3, PLP1, PLS1, PMM2, PMPCA, PMPCB, PMVK, PNN, PNP, PNPO, PNPT1, POFUT1, POLD1, POLD2, POLDIP2, POLR2A, POLR2B, POLR2C, POLR2G, POLR2H, POLR2I, POR, PPA1, PPA2, PPAT, PPCS, PPFIA1, PPIA, PPIB, PPIC, PPID, PPIG, PPIH, PPIL4, PPL, PPM1A, PPM1G, PPME1, PPP1CA, PPP1CC, PPP1R12A, PPP1R3D, PPP1R7, PPP2R1A, PPP2R2A, PPP2R5D, PPP3CA, PPP4C, PPP4R3A, PPP5C, PPP6C, PPP6R2, PPP6R3, PPWD1, PRDX1, PRDX2, PRDX3, PRDX4, PRDX5, PRDX6, PREP, PREPL, PREX1, PRIM2, PRKAA1, PRKACA, PRKAR1A, PRKAR2A, PRKCD, PRKCI, PRKCSH, PRKD2, PRKDC, PRKRA, PRMT1, PRMT3, PRMT5, PRMT6, PRMT7, PRPF19, PRPF3, PRPF31, PRPF4, PRPF40A, PRPF6, PRPF8, PRPS1, PRPS2, PRPSAP1, PRPSAP2, PRRC1, PRRC2C, PRSS1, PRSS3, PRUNE1, PSAP, PSAT1, PSMA1, PSMA2, PSMA3, PSMA4, PSMA5, PSMA6, PSMA7, PSMB1, PSMB2, PSMB3, PSMB4, PSMB5, PSMB6, PSMB7, PSMC1, PSMC2, PSMC3, PSMC4, PSMC5, PSMC6, PSMD1, PSMD10, PSMD11, PSMD12, PSMD13, PSMD14, PSMD2, PSMD3, PSMD4, PSMD5, PSMD6, PSMD7, PSMD8, PSMD9, PSME1, PSME2, PSME3, PSMF1, PSMG1, PSMG2, PSPC1, PSPH, PTBP1, PTBP3, PTGES3, PTGR1, PTMA, PTPA, PTPN1, PTPN11, PTPN23, PTPN6, PTPRF, PUF60, PUM1, PUM2, PURA, PURB, PUS1, PWP1, PXN, PYCR1, PYCR3, PYGB, PYGL, QARS1, QNG1, RAB10, RAB11FIP1, RAB13, RAB14, RAB18, RAB1A, RAB1B, RAB21, RAB25, RAB2A, RAB31, RAB33B, RAB35, RAB3GAP2, RAB5A, RAB5B, RAB5C, RAB6A, RAB7A, RAB8A, RABGAP1, RABGGTA, RABIF, RABL6, RACK1, RAD23A, RAD23B, RAD50, RAE1, RALB, RALY, RAN, RANBP1, RANBP2, RANGAP1, RAP1GDS1, RAP2C, RAPH1, RARS1, RBBP4, RBBP5, RBBP7, RBM12, RBM12B, RBM14, RBM17, RBM25, RBM3, RBM4, RBM42, RBM8A, RBMX, RCC1, RCC1L, RCC2, RCN2, RDX, RECQL, RECQL5, REL, RELA, RFC3, RHEB, RHOA, RIC8A, RIPK1, RNASEH2A, RNF114, RNF20, RNF40, RNH1, RNMT, RNPEP, RNPS1, RO60, ROCK2, RPA1, RPA3, RPAP3, RPGR, RPL10, RPL10A, RPL11, RPL12, RPL13, RPL13A, RPL14, RPL15, RPL17, RPL18, RPL18A, RPL19, RPL21, RPL22, RPL23, RPL23A, RPL24, RPL26, RPL27, RPL27A, RPL29, RPL3, RPL30, RPL31, RPL32, RPL34, RPL35, RPL35A, RPL36A, RPL37A, RPL4, RPL5, RPL6, RPL7, RPL7A, RPL8, RPL9, RPLP0, RPLP1, RPN1, RPN2, RPP30, RPP40, RPRD1B, RPS10, RPS11, RPS12, RPS13, RPS14, RPS15, RPS15A, RPS16, RPS17, RPS18, RPS19, RPS2, RPS20, RPS23, RPS24, RPS25, RPS27, RPS27L, RPS28, RPS29, RPS3, RPS3A, RPS4X, RPS5, RPS6, RPS6KA3, RPS6KB1, RPS7, RPS8, RPS9, RPSA, RRBP1, RRM1, RRM2, RTCA, RTCB, RTF2, RTN3, RTN4, RTRAF, RUVBL1, RUVBL2, RXRA, S100A11, S100A7, S100A8, S100A9, SAE1, SAFB, SAFB2, SAMHD1, SAMM50, SAP18, SAR1A, SAR1B, SARS1, SARS2, SART3, SBDS, SCAMP2, SCAMP3, SCAMP4, SCP2, SCPEP1, SCRIB, SCRN1, SCYL1, SDF2, SDF2L1, SDHA, SDSL, SEC11A, SEC13, SEC16A, SEC22B, SEC23A, SEC23B, SEC23IP, SEC24A, SEC24B, SEC24C, SEC24D, SEC31A, SEH1L, SELENBP1, SEPHS1, SEPHS2, SEPTIN11, SEPTIN2, SEPTIN7, SEPTIN8, SEPTIN9, SERBP1, SERPINB1, SERPINB3, SERPINB4, SERPINB6, SERPINH1, SET, SETD3, SETD7, SETDB1, SF3A1, SF3A2, SF3A3, SF3B1, SF3B2, SF3B3, SFN, SFXN1, SH3BGRL, SH3GLB2, SHMT1, SHMT2, SHPK, SHROOM4, SIN3A, SKIC2, SKIC8, SKP1, SLC1A5, SLC25A10, SLC25A24, SLC25A3, SLC25A5, SLC2A1, SLC3A2, SLC5A10, SLIRP, SMAD2, SMAP1, SMARCC2, SMARCD2, SMC1A, SMC2, SMC3, SMC4, SMG8, SMG9, SMS, SMU1, SND1, SNRNP200, SNRNP40, SNRNP70, SNRPA1, SNRPD1, SNRPD2, SNRPD3, SNRPF, SNX1, SNX12, SNX17, SNX2, SNX27, SNX3, SNX4, SNX5, SNX6, SOD1, SON, SORD, SPAG9, SPATS2L, SPCS2, SPCS3, SPR, SPRYD4, SPRYD7, SPTAN1, SPTBN1, SPTBN2, SPTLC1, SRI, SRM, SRP14, SRP19, SRP54, SRP68, SRP72, SRPK2, SRRM1, SRRM2, SRRT, SRSF1, SRSF10, SRSF3, SRSF4, SRSF5, SRSF6, SRSF7, SRSF9, SSB, SSBP1, SSH3, SSR4, STARD10, STAT1, STAT2, STAT3, STAU1, STAU2, STIP1, STK26, STK38, STK39, STMN1, STRAP, STRBP, STRN, STRN3, STRN4, STT3A, STT3B, STUB1, STXBP2, STXBP3, SUCLA2, SUCLG1, SUGT1, SULF2, SULT2B1, SUMF2, SUMO1, SUMO2, SUPT4H1, SUPT5H, SUPT6H, SURF4, SYNCRIP, SYNE1, TACO1, TAF15, TAGLN2, TALDO1, TANC2, TAOK1, TARBP2, TARDBP, TARS1, TARS2, TATDN1, TBC1D9, TBCA, TBCB, TBCC, TBCD, TBCE, TBL1XR1, TCEA1, TCERG1, TCF25, TCP1, TDG, TDRD3, TECR, TERF2IP, TES, TF, TFG, TFRC, THOC2, THOC3, THOC6, THOC7, THOP1, THRAP3, THUMPD1, THY1, TIA1, TIAL1, TIMM44, TIPRL, TJP1, TK1, TKFC, TKT, TKTL2, TLE3, TLK2, TLN1, TM9SF1, TM9SF2, TM9SF3, TM9SF4, TMED10, TMED2, TMED3, TMED5, TMED9, TMEM205, TMOD3, TMPO, TNPO1, TNPO2, TNPO3, TOLLIP, TOMM34, TOMM40, TP53RK, TPD52L1, TPI1, TPM3, TPM4, TPP1, TPP2, TPT1, TRA2A, TRA2B, TRAF2, TRAFD1, TRAP1, TRIM16, TRIM21, TRIM23, TRIM25, TRIM26, TRIM28, TRIM33, TRIP13, TRIP6, TRMT10C, TRMT112, TRMT5, TRNT1, TSEN34, TSFM, TSG101, TSLIG3B, TSN, TSR1, TST, TTC39A, TTLL12, TUBA1A, TUBA4A, TUBA4B, TUBAL3, TUBB, TUBB2A, TUBB2B, TUBB3, TUBB4B, TUBB6, TUBG1, TUBGCP2, TUFM, TUT4, TWF1, TWF2, TXLNA, TXN, TXNDC17, TXNDC5, TXNL1, TXNRD1, U2AF1, U2AF2, UACA, UAP1L1, UBA1, UBA2, UBA6, UBE2G1, UBE2I, UBE2K, UBE2L3, UBE2M, UBE2N, UBE2O, UBE2T, UBE2V1, UBE2V2, UBE2Z, UBE3A, UBE3C, UBE4A, UBR4, UBR5, UBR7, UBXN1, UBXN7, UCHL3, UCHL5, UCK2, UFC1, UFD1, UFL1, UGDH, UGGT1, UGP2, UMPS, UNC45A, UNG, UPF1, UQCRC1, UQCRC2, UQCRFS1, UROD, UROS, USO1, USP1, USP10, USP11, USP12, USP13, USP14, USP15, USP16, USP19, USP20, USP22, USP24, USP25, USP28, USP3, USP30, USP32, USP33, USP34, USP35, USP37, USP38, USP4, USP40, USP42, USP46, USP47, USP48, USP5, USP7, USP8, USP9X, USP9Y, VAC14, VAPA, VARS1, VASP, VAT1, VAV2, VBP1, VCL, VCP, VCPIP1, VDAC1, VDAC2, VDAC3, VIPAS39, VMP1, VPS13A, VPS16, VPS26A, VPS29, VPS33A, VPS33B, VPS35, VPS36, VPS45, VPS4A, VPS4B, WARS1, WASL, WBP2, WDFY1, WDHD1, WDR1, WDR11, WDR12, WDR13, WDR18, WDR26, WDR37, WDR4, WDR44, WDR45B, WDR5, WDR55, WDR73, WDR77, WDR82, WIPI2, WNK1, WRNIP1, XIRP2, XPNPEP1, XPO1, XPO4, XPO7, XPOT, XRCC5, XRCC6, XRN2, YARS1, YBX1, YBX3, YIPF5, YKT6, YTHDF2, YWHAB, YWHAE, YWHAG, YWHAH, YWHAQ, YWHAZ, YY1, ZC3H14, ZC3H18, ZC3HAV1, ZC3HC1, ZFYVE26, ZNF185, ZNF207, ZNF326, ZRANB2, ZYX
Column: 44386_2026_92_MOESM6_ESM.xlsx-DIANN_Cocktail_PR619-Genes

Genes (46): ATXN3, BAP1, CYLD, JOSD2, OTUB1, OTUB2, OTUD1, OTUD4, OTUD6B, OTUD7B, UCHL3, UCHL5, USP1, USP10, USP11, USP12, USP13, USP14, USP15, USP16, USP19, USP20, USP22, USP24, USP25, USP28, USP3, USP30, USP32, USP33, USP34, USP35, USP37, USP38, USP4, USP40, USP42, USP46, USP47, USP48, USP5, USP7, USP8, USP9X, USP9Y, VCPIP1
Column: 44386_2026_92_MOESM6_ESM.xlsx-DIANN_Cocktail_PR619_DUBs-Genes

Genes (1291): AACS, AAGAB, AARS1, ABAT, ABCD2, ABCE1, ABCF3, ABHD11, ACACA, ACBD3, ACIN1, ACLY, ACO1, ACO2, ACOT7, ACP1, ACSF3, ACTB, ACTBL2, ACTC1, ACTL6A, ACTN1, ACTN4, ACTR1A, ACTR1B, ACTR2, ACTR3, ADAR, ADH5, ADISSP, ADK, ADSL, ADSS1, ADSS2, AGR2, AHCY, AHCYL1, AHNAK, AHSA1, AIMP1, AIMP2, AIP, AK1, AK2, AK3, AKR1A1, AKR1B15, AKR1C2, AKR7A2, AKT1, ALB, ALDH18A1, ALDH5A1, ALDH6A1, ALDH7A1, ALDH9A1, ALDOA, ALDOC, ALYREF, ANKFY1, ANP32A, ANP32B, ANP32E, ANXA11, ANXA2, ANXA4, ANXA5, ANXA6, ANXA7, AP1B1, AP1G1, AP1M1, AP1M2, AP1S1, AP2A1, AP2B1, AP2M1, AP2S1, AP3B1, APEH, APEX1, API5, APOBEC3D, APRT, ARCN1, ARF3, ARF4, ARF5, ARF6, ARFGAP2, ARHGAP1, ARHGDIA, ARL1, ARL3, ARL8A, ARPC1A, ARPC1B, ARPC2, ARPC4, ASF1B, ASMTL, ASNS, ASS1, ATG16L1, ATIC, ATL3, ATP1A1, ATP2A2, ATP5F1A, ATP5F1B, ATP5F1C, ATP6V1A, ATP6V1E1, ATXN3, BAG6, BAP1, BCAP31, BCLAF1, BID, BIRC6, BLVRA, BLVRB, BOLA2, BPNT1, BRCC3, BSG, BUB3, BUD31, BZW1, BZW2, C1QBP, CA2, CACYBP, CAD, CALM1, CALR, CALU, CAND1, CANX, CAP1, CAP2, CAPG, CAPN1, CAPZA1, CAPZA2, CAPZB, CARHSP1, CARM1, CASP6, CAT, CBR1, CBS, CBX3, CCAR2, CCT2, CCT3, CCT4, CCT5, CCT6A, CCT6B, CCT7, CCT8, CDC37, CDC40, CDC42, CDC42BPB, CDK1, CDK4, CFL1, CHD2, CHORDC1, CIAO1, CLIC1, CLIC3, CLIC4, CLNS1A, CLPX, CLTC, CMBL, CNDP2, CNOT1, CNOT3, COG5, COL4A6, COLGALT1, COMT, COPA, COPB1, COPB2, COPE, COPG1, COPS2, COPS6, COPS8, COPZ1, CORO1B, CORO1C, CORO7, COTL1, CP, CPNE3, CRABP2, CRIP2, CRYZ, CS, CSDE1, CSE1L, CSNK1A1, CSNK2A1, CSRP1, CSTB, CSTF1, CTBP1, CTBP2, CTCF, CTNNA1, CTPS1, CTPS2, CTSD, CTSZ, CTTN, CUL1, CUL2, CUL3, CYFIP1, CYLD, CYRIB, DAP3, DARS1, DARS2, DAZAP1, DBN1, DBNL, DCAF7, DCD, DCK, DCPH1, DCPS, DCTN1, DCTN4, DCTPP1, DCXR, DDB1, DDOST, DDTL, DDX1, DDX17, DDX19A, DDX20, DDX39A, DDX39B, DDX3X, DDX42, DDX5, DDX6, DECR1, DEPTOR, DHFR, DHRS4, DHTKD1, DHX15, DHX9, DIAPH1, DIP2B, DLAT, DLD, DLST, DMWD, DNAJA1, DNAJA2, DNAJA3, DNAJA4, DNAJB1, DNAJB11, DNAJB6, DNM1L, DNM2, DNMT1, DNPEP, DNPH1, DPCD, DPP3, DPP7, DPYSL2, DSC1, DSP, DSTN, DTYMK, DYNC1H1, DYNC1I2, DYNC1LI1, DYNLL1, ECH1, ECHS1, ECI1, ECPAS, EDC4, EEA1, EEF1A1, EEF1A2, EEF1AKMT4, EEF1B2, EEF1D, EEF1G, EEF2, EFTUD2, EHD1, EIF2A, EIF2AK2, EIF2B5, EIF2S1, EIF2S3, EIF3A, EIF3B, EIF3CL, EIF3D, EIF3E, EIF3F, EIF3G, EIF3H, EIF3I, EIF3L, EIF3M, EIF4A1, EIF4A2, EIF4A3, EIF4B, EIF4E, EIF4G1, EIF4G2, EIF4H, EIF5, EIF5A, EIF6, EIPR1, ELAVL1, ELOC, ELP2, EML2, ENO1, ENO3, ENOPH1, EPM2AIP1, EPPK1, EPRS1, EPS8L1, EPS8L2, ERAP1, ERH, ERO1A, ERP44, ESD, ESYT1, ESYT2, ETF1, ETFA, EWSR1, EXOC4, EXOSC4, EXOSC7, EZR, FADD, FAH, FAHD1, FAM120A, FARSA, FARSB, FASN, FBP1, FBP2, FBXL17, FBXO22, FDPS, FDXR, FEN1, FERMT2, FKBP1A, FKBP3, FKBP4, FKBP5, FLII, FLNA, FLNB, FN3KRP, FSCN1, FTH1, FUBP1, FUBP3, FUS, G3BP1, G6PD, GAK, GALK1, GAN, GANAB, GAPDH, GARS1, GART, GBE1, GCA, GCDH, GCN1, GDI1, GDI2, GEMIN5, GET3, GET4, GFM1, GFPT1, GFUS, GGCT, GLA, GLO1, GLOD4, GLRX3, GLUD1, GLUL, GMDS, GMFB, GMPPB, GMPS, GNA13, GNAI3, GNB1, GOPC, GORASP2, GOT1, GOT2, GPD1L, GPI, GPS1, GPX4, GRB2, GREB1, GRHPR, GRSF1, GSK3B, GSN, GSPT1, GSR, GSS, GSTM3, GTF2I, H2AZ1, H2BC11, H3C1, H4C1, HADH, HADHA, HADHB, HAGH, HARS1, HCFC1, HDAC1, HDAC2, HDAC3, HDAC6, HDGF, HDLBP, HEATR6, HECW2, HEXA, HEXB, HGS, HINT1, HK1, HK2, HMBS, HMGB1, HMGCS1, HNRNPA0, HNRNPA1, HNRNPA2B1, HNRNPA3, HNRNPAB, HNRNPC, HNRNPD, HNRNPDL, HNRNPF, HNRNPH1, HNRNPH2, HNRNPH3, HNRNPK, HNRNPL, HNRNPLL, HNRNPM, HNRNPR, HNRNPU, HNRNPUL1, HNRNPUL2, HP, HPRT1, HRNR, HSD17B10, HSD17B4, HSDL2, HSP90AA1, HSP90AB1, HSP90B1, HSPA1A, HSPA4, HSPA5, HSPA8, HSPA9, HSPB1, HSPD1, HSPH1, HTATSF1, HUWE1, HYOU1, IARS1, IARS2, IDE, IDH1, IDH2, IDH3A, IDH3B, IDI1, IER5, IFT25, ILF2, ILF3, IMPDH2, INF2, INPP4B, INPP5B, IPO4, IPO5, IPO7, IPO9, IQGAP1, IRGQ, ISG15, ISOC1, ITPA, ITPK1, ITPRID1, IVD, JOSD2, JUP, KARS1, KDELR2, KDM1A, KEAP1, KHDRBS1, KHSRP, KIF5B, KLC1, KPNA2, KPNA3, KPNA4, KPNA5, KPNB1, KRT1, KRT10, KRT14, KRT15, KRT16, KRT17, KRT18, KRT19, KRT2, KRT5, KRT6C, KRT73, KRT8, KRT9, KYNU, LAP3, LARS1, LASP1, LDHA, LGALS1, LGALS3, LGALS3BP, LLGL2, LMAN2, LMNA, LMNB1, LPP, LRP2, LRPPRC, LRRC58, LRRC59, LSM12, LSM8, LTA4H, LXN, LYPLA1, LYPLA2, LYPLAL1, MAGED2, MAP2K1, MAP2K2, MAP2K4, MAP4, MAPK1, MAPK3, MAPRE1, MAPT, MARS1, MAT2A, MATR3, MCCC1, MCCC2, MCM2, MCM3, MCM4, MCM5, MCM6, MCM7, MCMBP, MDH1, MDH2, ME1, MEMO1, MESD, METAP1, METTL2B, METTL3, MGMT, MLST8, MOB1B, MPST, MRPL3, MRPS11, MRPS9, MRTO4, MSH2, MSI2, MTHFD1, MVD, MVP, MYDGF, MYG1, MYH10, MYH14, MYH9, MYL6, MYO6, MYOF, NAA10, NAA15, NAA50, NACA, NADSYN1, NAGK, NAMPT, NANS, NAP1L1, NAPA, NARS1, NARS2, NAXE, NCAPH, NCKAP1, NDUFS1, NELFB, NHERF1, NHLRC2, NIBAN2, NIPSNAP1, NIPSNAP3A, NIT2, NLE1, NLN, NMD3, NME1, NME2, NMT1, NONO, NPEPL1, NPEPPS, NPLOC4, NPM1, NQO1, NR2C2AP, NRAS, NRBP1, NRDC, NSDHL, NSF, NSUN2, NT5C2, NT5DC1, NUBP2, NUCLEOLIN, NUDC, NUDCD1, NUDT12, NUDT21, NUDT5, NUMA1, NUP37, NUP93, NUTF2, OGA, OGDH, OGFOD1, OGFR, OGT, OLA1, OSBP, OSBPL9, OSGEP, OTUB1, OTUB2, OTUD1, OTUD4, OTUD5, OTUD6B, OTUD7B, OXCT1, OXSR1, P4HA1, P4HA2, P4HB, PA2G4, PABPC1, PABPC4, PABPN1, PACSIN2, PAFAH1B1, PAFAH1B2, PAFAH1B3, PAICS, PAK2, PAPSS1, PAPSS2, PARK7, PC, PCBP1, PCBP2, PCK2, PCMT1, PCNA, PCYT2, PDCD6, PDCD6IP, PDE12, PDE6D, PDHA1, PDHB, PDIA3, PDIA4, PDIA6, PDLIM5, PDXDC1, PDXK, PEBP1, PFAS, PFKL, PFKM, PFKP, PFN1, PFN2, PGAM1, PGD, PGK1, PGM2, PGM3, PGPEP1, PHB2, PHGDH, PHPT1, PIP4K2A, PIP4K2C, PITRM1, PKM, PLAA, PLBD2, PLCG1, PLCG2, PLEC, PLIN3, PLP1, PLS1, PMM2, PMPCA, PNN, PNP, PNPO, POFUT1, POLDIP2, POLR2A, POLR2B, POLR2H, POR, PPA1, PPA2, PPAT, PPIA, PPIB, PPIC, PPID, PPIH, PPL, PPM1G, PPME1, PPP1CA, PPP1CB, PPP1R12A, PPP1R3D, PPP1R7, PPP1R9B, PPP2CB, PPP2R1A, PPP2R2A, PPP3CB, PPP4C, PPP5C, PPP6C, PPP6R3, PPT1, PRDX1, PRDX2, PRDX3, PRDX4, PRDX5, PRDX6, PREP, PRKAA1, PRKAB1, PRKACA, PRKAG1, PRKAR1A, PRKCI, PRKCSH, PRMT1, PRMT5, PRMT6, PRPF19, PRPF3, PRPF4, PRPF40A, PRPF8, PRPS2, PRPSAP2, PRSS1, PRSS3, PSMA1, PSMA2, PSMA3, PSMA4, PSMA5, PSMA6, PSMA7, PSMB1, PSMB2, PSMB3, PSMB4, PSMB5, PSMB6, PSMC1, PSMC2, PSMC3, PSMC4, PSMC5, PSMC6, PSMD1, PSMD10, PSMD11, PSMD12, PSMD13, PSMD2, PSMD3, PSMD5, PSMD6, PSME1, PSME2, PSMF1, PTBP1, PTBP3, PTGES3, PTPA, PTPN11, PTPRF, PUF60, PWP1, PXN, PYCR3, PYGB, PYGL, QARS1, QNG1, RAB10, RAB11A, RAB14, RAB1A, RAB1B, RAB21, RAB25, RAB2A, RAB35, RAB5A, RAB5C, RAB6A, RAB7A, RAB8A, RAB9A, RABGAP1, RAC2, RACK1, RAD1, RAD23A, RAD23B, RAE1, RALY, RAN, RANGAP1, RAP1B, RAP1GDS1, RAPH1, RARS1, RBBP4, RBBP5, RBBP7, RBM12, RBM4, RBM8A, RBMX, RCC1, RCC2, RCN2, RDX, REEP5, RELA, RHOA, RNASEH2A, RNF114, RNH1, RNPEP, RNPS1, RO60, RPA1, RPA3, RPL10, RPL10A, RPL11, RPL12, RPL13, RPL13A, RPL14, RPL15, RPL17, RPL18, RPL18A, RPL22, RPL23, RPL23A, RPL24, RPL26, RPL27, RPL27A, RPL28, RPL3, RPL31, RPL34, RPL35A, RPL4, RPL5, RPL6, RPL7, RPL8, RPL9, RPLP0, RPN1, RPN2, RPS11, RPS12, RPS13, RPS14, RPS15, RPS15A, RPS16, RPS17, RPS18, RPS19, RPS2, RPS20, RPS21, RPS23, RPS24, RPS26, RPS27, RPS27L, RPS28, RPS29, RPS3, RPS3A, RPS4X, RPS6, RPS6KB1, RPS7, RPS8, RPS9, RPSA2, RRBP1, RRM1, RRM2, RTCB, RTF2, RUVBL1, RUVBL2, S100A11, S100A4, S100A7, S100A9, SAAL1, SAFB, SAP18, SAR1B, SARS1, SARS2, SART3, SCAMP3, SCN4A, SCPEP1, SCRIB, SCRN1, SDF2, SDF2L1, SDHA, SDSL, SEC13, SEC22B, SEC23A, SEC23B, SEC23IP, SEC24A, SEC24C, SEC31A, SEH1L, SELENBP1, SEPHS2, SEPTIN2, SEPTIN7, SEPTIN8, SEPTIN9, SERBP1, SERPINB1, SERPINB6, SERPINH1, SET, SETD3, SF3A3, SF3B1, SF3B2, SF3B3, SF3B4, SFPQ, SH3GLB2, SHMT1, SHMT2, SHPK, SHROOM3, SKIC8, SLC25A24, SLC25A5, SLC3A2, SLIRP, SMAP1, SMARCC2, SMC2, SMC4, SMS, SMU1, SND1, SNRNP200, SNRPD1, SNX1, SNX12, SNX2, SNX27, SNX3, SNX6, SOD1, SON, SORD, SPCS2, SPR, SPRYD4, SPTAN1, SPTBN1, SPTLC1, SRGAP2, SRI, SRM, SRP14, SRP68, SRP72, SRRM2, SRRT, SRSF1, SRSF10, SRSF3, SRSF4, SRSF5, SRSF6, SRSF7, SRSF9, SSB, SSBP1, SSR4, STAM2, STARD10, STAT1, STAT2, STAT3, STAU1, STIP1, STMN1, STRAP, STT3A, STUB1, STXBP3, SUCLG1, SUGT1, SULT2B1, SUMO1, SUMO2, SURF4, SYNCRIP, TACO1, TAF15, TAGLN2, TALDO1, TAOK1, TARDBP, TARS1, TATDN1, TBCB, TBL1X, TBL1XR1, TCERG1, TCP1, TF, TFG, THY1, TIA1, TICAM2, TIGAR, TIPRL, TKT, TLE3, TLN1, TM9SF3, TMED10, TMED2, TMOD3, TNPO1, TNPO2, TNPO3, TOLLIP, TPD52L1, TPI1, TPM4, TPP1, TPP2, TPT1, TPX2, TRA2B, TRAP1, TRIM25, TRIM28, TRIM33, TRIP6, TSEN34, TSFM, TSN, TST, TTLL12, TUBA1B, TUBA8, TUBAL3, TUBB, TUBB1, TUBB2B, TUBB3, TUBB4A, TUBB4B, TUBB6, TUBB8B, TUBG1, TUFM, TWF1, TXN, TXNDC17, TXNL1, TXNRD1, UBA1, UBA2, UBA6, UBB, UBE2D3, UBE2I, UBE2K, UBE2L3, UBE2M, UBE2N, UBE2V1, UBE2Z, UBE4A, UBXN1, UCHL3, UCHL5, UCK2, UFD1, UGDH, UGGT1, UGP2, UMPS, UNC45A, UPF1, USO1, USP1, USP10, USP11, USP12, USP13, USP14, USP15, USP16, USP19, USP20, USP22, USP24, USP25, USP28, USP3, USP30, USP32, USP33, USP34, USP38, USP4, USP40, USP42, USP46, USP47, USP48, USP5, USP6, USP7, USP8, USP9X, USP9Y, VAPA, VARS1, VASP, VBP1, VCP, VCPIP1, VDAC1, VDAC2, VDAC3, VPS26A, VPS29, VPS33B, VPS35, VPS4B, WARS1, WBP2, WDR1, WDR77, XPO1, XPO4, XPO5, XPOT, XRCC5, XRCC6, XRN2, YARS1, YBX1, YBX3, YES1, YIPF5, YKT6, YTHDF2, YWHAB, YWHAE, YWHAG, YWHAQ, YWHAZ, YY1, ZC3H18, ZC3HAV1, ZNF185, ZNF324, ZNF326, ZRANB2
Column: 44386_2026_92_MOESM6_ESM.xlsx-FP_PA_PR619-Gene

Genes (46): ATXN3, BAP1, CYLD, JOSD2, OTUB1, OTUB2, OTUD1, OTUD4, OTUD5, OTUD6B, OTUD7B, UCHL3, UCHL5, USP1, USP10, USP11, USP12, USP13, USP14, USP15, USP16, USP19, USP20, USP22, USP24, USP25, USP28, USP3, USP30, USP32, USP33, USP34, USP38, USP4, USP40, USP42, USP46, USP47, USP48, USP5, USP6, USP7, USP8, USP9X, USP9Y, VCPIP1
Column: 44386_2026_92_MOESM6_ESM.xlsx-FP_PA_PR619_DUBs-Gene

Paper: PMC13710844 (part 2 of 5)
